Paper: PMC8242265
Source: Rummagene, which extracts columns of genes from supplementary tables. Genes are given as human symbols even where the study used another organism, and not in the table's order.

Column: mmc13.xlsx-Table_S7-Table_S7_Count_table_of_mass_spectrometry_interactome_data
Caption: Supplementary Table S7Count table of mass spectrometry interactome data
Genes (751): AQR, FBLN2, IARS1, EHD4, ACADVL, FGB, RPS7, SACS, PUM3, DCLK1, CCT8, DYSF, MT1E, PYGB, PSMC2, DSP, USP5, RTCB, DDX50, RPN1, XRCC6, NSF, HNRNPL, CAPRIN1, RAB1A, EBNA1BP2, MYH7, TRA2B, STT3B, STT3A, UNC45B, TARS1, SHFL, CKM, ALDH9A1, DES, CAMK2D, NQO1, TIAL1, PUM1, PAICS, HELZ2, RALY, PABPN1, HADHB, KHSRP, ZC3H14, GBE1, EIF3G, EIF3E, HSP90AB1, IPO4, RPL28, A2M, DARS1, MSN, GCN1, YTHDF2, HSD17B10, MACF1, FAM120C, RAN, SYNPO2, RPS14, COPB2, MATR3, ESYT2, RPS17, EIF4A1, RPL5, ETFA, GART, COL1A2, FLNA, SLIRP, SSB, CS, RBM15B, NARS1, FERMT3, RRS1, RRM1, RBM39, UTP15, LARP4, AGO3, RPS11, ZNFX1, R3HDM2, AKR1B1, PGAM1, ACTR2, GNB2, HDLBP, FBLN1, OTUD4, XRN1, ATP5MF-PTCD1, HNRNPK, USP10, HNRNPU, RPL7L1, NOL10, SNRPE, FASN, ADAMTSL1, PRRC2C, CTNNA1, CLTC, ATP13A1, RNH1, AK1, CLIC4, SHMT2, KRT86, TAF15, FABP5, NES, RPS20, RBM28, CYB5R3, EIF4G3, RPS8, HELZ, TCP1, IDH2, YES1, ADSL, ACTA2, RPS5, COPA, ACSL1, IGF2BP2, DYNC1H1, DDX3Y, GAPDH, RPL7A, NAA15, GAR1, ACTR1A, PPIA, MYOM3, FNDC3B, NOL6, HNRNPH1, CAPN1, TGFBI, SF1, RPL18A, KIF1B, COL5A1, H4C1, USP9X, PES1, CTNND1, CCT3, EPRS1, STAU1, AGO2, PDIA3, XIRP1, TUBB6, RPL4, CCT7, HADHA, LAMC1, KRT33B, USP14, ATXN10, KRT9, CKB, PDCD6IP, TARDBP, SND1, CAV1, MYOM2, RPL12, PSMD1, MICAL1, TUBB2A, PFKM, SRSF7, DHX9, HNRNPD, WDR46, ILF3, SQSTM1, PUF60, CORO1C, HNRNPA2B1, NPEPPS, KPNB1, NNMT, CYB5R1, SERPINC1, WDR3, YWHAE, PFN1, PSMD2, RPL6, HNRNPF, MYO1C, RASA1, TNRC6B, TIA1, ABCE1, PURB, ALDH1B1, AHCY, RBMS3, COL4A1, EEF1A2, KLHL41, POLDIP3, MYO1B, RPS3, CNP, ATP2A1, ARHGAP1, TSLIG3A, LSM14A, NAP1L1, MYO1D, NOP2, FARSB, APRT, SUGP2, KRT33A, RPL15, UPF1, ZC3H7A, COPB1, RBM15, DHX15, GDI2, NONO, STAT1, GNB1, DSTN, LRPPRC, RHOA, TOP3B, KIF1C, ALDOA, FUBP1, HNRNPUL2, NEB, DNTTIP2, RPLP0, EEF1G, MYH2, EIF3A, HSD17B4, DDX10, SPTBN1, XPNPEP1, RPS4X, PUM2, SRSF3, PRMT5, SH3GLB1, COL4A2, ENO1, RPL19, PPP2R1A, PRDX6, CORO7-PAM16, RPL21, ACTN2, RPS2, NOP9, SLC25A5, EWSR1, LONP1, HSPB1, FGG, CPEB2, FLNB, PFKL, RPL7, TUBA1C, LAMA2, BMS1, IPO7, RPS6, RPL23, DPYSL2, ATP5F1A, PSMC6, RAVER1, RBFOX2, AMY1A, PRSS1, KRT31, COL18A1, NACA, KRT10, ACSL3, HSPA8, PSMD3, GFPT1, GANAB, FASTKD4, ANXA6, NOP58, YWHAQ, FERMT2, CORO1B, CYFIP1, PABPC1, ACTN1, DDX39B, PREP, ATIC, KRT85, RPL30, RSL1D1, HTRA1, RBMS1, PLEC, MYEF2, CCAR2, EIF3C, MRPL13, DDX5, BZW1, CSTF2T, HEATR1, PSMC5, PTBP2, DDX18, ELAVL1, CSE1L, NME2, RBM4, NSA2, SF3B4, PRDX4, ACTB, VDAC2, SNTB1, PGM1, EIF4B, SEC23A, GTPBP4, LDHA, UTP14A, APOBEC3C, ATP2B1, RPS3A, ARPP21, AHNAK, FLG2, COL5A2, GYS1, FASTKD2, ILK, LARP4B, KRT1, KRT6A, KRT2, NOP56, RRP8, CIRBP, KRT84, DDX21, CAPN2, AP2M1, C4A, G6PD, RPS24, KRT16, EIF3L, MYBBP1A, FBN1, LAMB2, RPL35A, H3C1, NOM1, RBM3, DDX52, ZFR, RAB13, F13A1, ACLY, SRSF2, VAT1, DAZAP1, PIP, RPL22L1, EIF4G1, HNRNPA0, TRIM72, RPL24, OXSR1, SLC25A3, ARF1, MRPL37, HSP90AA1, RPL9, CNOT1, XRCC5, GNL3, CDC42, UTP20, RPL17, ACTC1, SBDS, RBMS2, ALDH1A1, RYR1, RPS9, DYNC1I2, KRT5, SNRNP200, FUBP3, YTHDF3, FMR1, RPL27A, DDX31, HUWE1, DIP2C, STAT3, MTHFD1, AKAP8, GSPT1, TUBB4B, GRSF1, EEF1A1, FTSJ3, RAP1A, PGK1, FXR1, VWA1, HSPD1, H1-4, SERPINI2, FYTTD1, KRT82, FN1, ZNF326, SURF4, TLN1, CELF2, TUBB3, PSMD12, MYOM1, TUBB, HSPG2, PRRC2B, SYNCRIP, UTP18, RFTN1, DDX6, FBL, U2AF2, IGF2BP3, DBN1, PCBP2, MBNL1, NID1, SRSF6, H1-5, NEXN, COL6A3, CCT5, MYH8, THBS1, RBM12B, MYOF, SF3B1, GLS, ASCC3, LOXL2, SLC25A6, ZCCHC3, LYZ, ACTG1, KHDRBS1, URB1, TNPO1, VCP, RPL11, SNRPD1, YBX1, SEPTIN11, HNRNPA1, PRRC2A, AARS1, SNRPD3, STRAP, ALB, MYH9, KRT35, CFL1, COPG1, RRBP1, RBM34, HSPH1, HSPA5, NUFIP2, H2AC4, PDCD11, RPL26, ATXN2, RBM19, POR, CSTF2, JUP, ADAR, CCT4, PRPF8, RBM22, ALYREF, STAU2, AP2A1, RPS10, XPO1, CLIC1, MYADM, PSPC1, PGD, ARHGEF2, LRRC17, DDX3X, PWP2, STIP1, PPP1CB, GIGYF2, HNRNPA3, KRT13, ZC3HAV1, HNRNPH2, ATP1A1, UBB, UBAP2L, VDAC1, GSTP1, ATP2A2, LRRC47, HNRNPM, YBX3, COMT, NOC3L, KRT17, DNM1L, AP2B1, HNRNPR, KDELR1, TRIM56, ACOT7, SSBP1, DDX60L, DHX30, WDR75, GNAI2, HNRNPH3, DHX36, XRN2, SFPQ, P4HB, RPN2, COL8A1, RPS15, RPL3, LAMA5, MANF, TCEA1, API5, COL12A1, LARP1, EIF4A3, FUS, DCAF13, NID2, SNRPD2, AHCYL1, MOV10, MSI2, BYSL, NCKAP1, EIF4G2, CDK4, CASP14, FSCN1, EHD3, PA2G4, EIF3D, RAB7A, ACTR3, ANXA2, FLNC, CELF1, RPS16, PTBP3, IMPDH2, NOL11, IPO5, RPS26, ESYT1, TUT7, EEF2, ABLIM3, DHX57, UGDH, PRUNE2, TNS1, MT2A, ALDH18A1, GSN, S100A8, SRSF1, SERBP1, PSMD11, VIM, EMILIN1, TUBA4A, RPL29, HACL2, MYBPC1, RBM14, G3BP1, SAFB, ACSL4, PALLD, KRT14, ANKRD17, HNRNPLL, HNRNPUL1, RPS15A, BCLAF1, RACK1, IQGAP1, RPL22, LDHB, TUBA1A, RPSA, RPS27A, ECPAS, RAB10, DECR1, APOBEC3B, SPATS2L, ELAVL2, DDX19A, KRT36, RPS23, NPNT, DDX54, NPM1, RPL14, TERT, RPL27, EHD2, RPS18, LGALS1, NIBAN2, CNBP, COL3A1, EIF5B, BRIX1, CFL2, DDX24, RPL31, ETF1, RPL13, CCDC80, RC3H2, CKAP4, ARPC4, TUBA1B, VPS35, PAFAH1B1, SPEN, IGF2BP1, DDX27, RAP1GDS1, CSDE1, ABCF1, CCT6A, HSPA9, SNRPB, SRSF4, RECQL, PURA, ACO2, CAD, EIF4H, GNAS, MYBPH, SRSF10, RBMX, KRT6C, SRSF5, KRT34, DDX56, DDX1, PTCD3, COL1A1, CAT, UBA1, FAM120A, EIF3B, SEPTIN9, MYH3, DDX17, ATXN2L, CEBPZ, RARS1, CCT2, KIF5B, MAP4, WDR1, OBSCN, RRP12, PFKP, LANCL1, PRDX1, RPL13A, PHGDH, RPL8, RPL18, PTBP1, ARPC1A, TPI1, ZC3H7B, ALDH7A1, TUFM, LMNA, RPL10, G3BP2, HNRNPAB, PRKDC, VPS13C, FXR2, PPAN-P2RY11, HSPA1A, PCBP1, EIF2S3, ATP5F1B, RRP1B, RPL34, CPNE3, MXRA5, CPEB4, PCBP4, UBR4, ILF2, RAC1, RBM24, ASMTL

Column: mmc7.xlsx-Table_S1-Table_S1_Count_data_of_crosslinked_and_uncrosslinked_cells
Caption: Supplementary Table S1Count data of CL and noCL cells
Genes (647): UBA1, RPL14, HNRNPH1, DDX3Y, TUBB2A, KRT82, RPL13A, PKM, RPL22L1, CORO7-PAM16, RPS9, DDX52, XPO1, ALDH1B1, ZC3H14, EIF3L, RPL24, KCTD12, SHMT2, COL18A1, SPATS2L, CCT4, KIF1B, ZC3H7B, RAB10, MRPL37, RRP12, NUFIP2, PYCR3, HK1, MYOM1, SPEN, MYBPC2, ACOT7, KRT17, EIF4A1, TCP1, ALDH18A1, HELZ2, CCT3, SNRPE, ILF3, FYTTD1, KIF5B, VIM, SRSF2, HNRNPA1, KRT34, HNRNPH3, VDAC2, RPL8, GFPT1, EIF3G, UTP15, RPL36A, MYO1D, CCAR2, ATP13A1, ILF2, HSP90AB1, WDR1, SNRNP200, KRT86, AP2M1, RBM22, MYOF, HRC, STT3A, PUM2, ACADVL, AQR, RECQL, HNRNPF, NOP58, DDX27, DYNC1I2, ASCC3, SERPINI2, RAB2A, LMF2, DDX18, ATXN2L, CAPRIN1, TUBA1A, RPL6, CAT, RPL36, RPS7, LARP4, H1-2, NUCLEOLIN, PUM3, TUBB, RPS14, NOL10, MYBPH, RBM3, TUBB6, VPS35, SEC11A, CDC42, GAPDH, CAV1, RPS3, CYB5R1, FSCN1, IDH2, PRDX4, OBSCN, TCEA1, TERT, DARS1, LRRC15, SELENBP1, IARS2, PRDX6, NEB, TIA1, RPL34, CELF1, PFKM, COL5A1, GYS1, GNB2, LONP1, CAND1, GCN1, KPNB1, HNRNPH2, CASP14, NCKAP1, DDX31, HNRNPK, EIF2S3, CORO1C, SURF4, SLC75A1, RBM39, TSLIG3A, LMNA, ETFA, MAP4, KRT33A, HNRNPAB, EHD2, RPL7, RBMS2, AGL, GRSF1, TIAL1, RACK1, LDB3, HSPG2, RPL35A, FITM1, EIF5B, UGDH, HSPA9, BYSL, DHX36, SERBP1, TMEM33, ABCF1, AKR1B1, MYBBP1A, HNRNPL, DDX56, EEF2, PURA, KRT85, RPL27A, SRRM1, SUGP2, ACO2, RPS11, KRT33B, HNRNPDL, KRT31, EIF4B, CLIC1, NSA2, TUBB3, DDX3X, MTHFD1, PUF60, YBX1, CPEB2, RALY, TUBB4B, PGD, PALLD, LGALS1, CDK4, HDLBP, MYCBP2, MYBPC1, TMEM38A, FASTKD4, PTBP3, UTP20, COPB1, HSPA8, PFKP, PRRC2A, RRP1B, RPL32, IQGAP1, PRRC2C, TUBB4A, RPL26, TAF15, RPS15, ALB, NOP14, TRA2B, FOCAD, RPS16, H1-0, KRT2, FASTKD2, GANAB, HNRNPU, WDFY3, EIF4H, RPL11, RPL31, MYEF2, SLC25A6, PABPC1, DES, ARPP21, ALDOA, ENO1, SF3B1, TLN1, HNRNPR, SLC25A4, NOM1, IGF2BP1, ABLIM3, KRT80, RPL7L1, CIRBP, HSD17B10, RARS1, PPP2R1A, HNRNPA3, KRT5, DYSF, AGO2, DDX6, UBR4, NOP56, DDX24, PRPF8, TARS1, PWP2, DDX39B, RPL10, CCDC9B, FUBP3, PES1, USP9X, PA2G4, SQSTM1, RPL7A, PPP1CB, ANXA6, RPN2, AARS1, SSBP1, HNRNPM, RPL18, NUP155, IPO4, APOBEC3B, DYNC1H1, DAZAP1, DHX30, RC3H2, RPS17, LBR, CDIPT, PARP4, RBMS1, OTUD4, DDX21, WDR46, RPS4Y1, G3BP2, SYNCRIP, RBM34, CAMK2D, PPIA, FLG2, VARS1, SEC61A1, SLIRP, API5, KRT6A, VCP, RPL19, SRSF7, PSPC1, JPH2, ATP2A2, KRT6C, DDX54, FUS, MYOM3, GSN, RBM15B, RPS8, EBNA1BP2, KLHL41, PDCD11, POP1, RPS3A, DSG1, JUP, PTBP1, FTSJ3, HELZ, WDR75, DHX57, PURB, RPS24, HEATR1, ATP1A1, RYR1, SSB, IGF2BP2, RPL22, HNRNPUL1, MTCH1, SEC23A, COL1A1, ACLY, RPS6, ELAVL1, MDN1, CNBP, XRCC6, PIP, ZFR, RAP1A, DDX1, RHOA, PRDX1, RBM24, HNRNPUL2, FMR1, CAPN2, SLC25A3, HSP90AA1, PI4KA, XRCC5, BRIX1, CLIC4, TMEM147, ENDOD1, NOP2, DHX9, MT-ND5, STAU1, RPL15, S100A7, H1-5, XRN2, EIF3D, EWSR1, RPL17, H1-4, CYFIP1, FABP5, SNRPD1, FYN, RPL18A, RPS26, NARS1, HSD17B4, CKAP4, KRT77, RPL21, MATR3, CAD, RPS5, VDAC1, MBNL1, GNL3, KDELR1, USP10, HTRA1, EIF4G1, LARP4B, RAB1B, PLEC, GNAI2, RPL23, ACTC1, RPL27, APOBEC3C, ACTG1, EHBP1L1, GNL2, CACNA1S, THBS1, FAM120C, EEF1A1, ADH5, RNF213, ATP5F1A, KRT84, HP1BP3, CLTC, NNT, IPO5, ADAR, MOV10, STT3B, DDX50, RPL3, SFPQ, EPRS1, HNRNPC, LARP1, ACSL1, ZNFX1, ELAVL2, TARDBP, TUFM, ABCD3, RBM14, NSF, U2AF2, H4C1, RBM4, ZCCHC3, ATIC, PCBP2, HADHA, ATP2A1, RNH1, ABCB6, ANKRD17, SRSF3, DIP2B, RPS15A, SNRPB, DIP2C, HNRNPD, SNRPD3, EXOSC10, SYNPO2, RPS20, NONO, RSL1D1, FNDC3B, SF3B3, CSDE1, ACOT11, MSI2, ESYT2, AGPAT5, RPS2, RPL29, FLNA, FN1, DSP, RPL28, GLS, G3BP1, ARL6IP5, VKORC1L1, KRT35, NME2, MYH9, HUWE1, IARS1, ALDH1A1, ATP6V0A1, GBE1, ACSL3, HSPA5, PGK1, HSPA4, PRRC2B, KRT16, SND1, MYADM, RBMX, KRT14, CSNK1E, TCOF1, RAC1, PRKDC, CPEB4, TNS3, ARL1, RBM28, RPL13, HNRNPA0, IPO7, ANXA2, NPM1, URB1, RPN1, FXR1, RAB7A, KRT6B, HERC2, RPL5, MYH3, GTPBP4, CFL1, ESYT1, AP2A1, AHNAK, CSE1L, CCT8, FXR2, RPS18, DCAF13, TRIM56, YTHDF3, TNPO1, LARS1, STAU2, NOP9, ZC3H7A, NUP188, YTHDF2, FERMT2, TUBA1B, PUM1, FERMT3, RPL9, KDELR2, KRT1, FLNC, MYO1B, AMY1A, SYNPO2L, PSMD3, RPS23, ATP2B1, RAN, DDX10, NOC3L, MYH7, KRT10, RBM15, BMS1, SACS, FUBP1, CAV3, UTP18, KRT9, TECR, NACA, ALYREF, DDX5, PFN1, CELF2, FLII, FASN, H3C1, PARP1, LDHA, ESD, PTBP2, COPG1, TUT7, LDHB, COL1A2, ACSL4, AGO3, MACF1, RPS4X, ARF1, ZNF326, SAFB, EIF4G2, MANF, FBL, UBAP2L, SNRPD2, MSN, PTCD3, EIF3A, KRT36, LRPPRC, CEBPZ, PCBP1, AK1, MYH2, DDX17, RPSA, KHSRP, FAM120A, NAT10, RPL4, EEF1G, RBFOX2, HNRNPA2B1, MRPL13, YBX3, DHX15, COMT, NNMT, IGF2BP3, SFN, ZC3HAV1, KHDRBS1, DHCR7, WDR3, RPS10, PABPC4, EEF1A2, TTN, NUP205, RBM12B, DNTTIP2, RAB1A, RPS27A, COPA, MVP, VPS13C, RRBP1, SLC25A5, RPL30, RBM19, CKB, TNRC6B, MYO1C, UTP14A, DSTN, PFKL, HNRNPLL, EIF3C, MYH8, CNOT1, UPF1, NUP160, MICAL1, APRT, CSTF2

Column: mmc16.xlsx-Table_S10-Unnamed_1
Caption: Supplementary Table S10RBPs in common between muscle cells and HL-1 cardiomyocytes
Genes (48): ANXA6, HNRNPLL, ATP1A1, HADHA, RPL34, ATIC, UNC45B, FLNC, EIF3B, RBM24, DECR1, DES, PYGB, RBMS3, ACO2, ACLY, VDAC2, RARS1, LONP1, OBSCN, AP2M1, AGO2, IPO7, HNRNPDL, CYB5R3, TARS1, IDH2, EPRS1, KIF1B, PDCD6IP, MYADM, CCAR2, EEF1A2, PFKM, DPYSL2, PGK1, SLC25A3, DDX19A, RPN2, RTCB, PFKP, MYOM1, ACTA2, ATP13A1, YBX3, STAT3, ATP2A2, RAB7A

Column: mmc14.xlsx-Table_S8-Unnamed_1
Caption: Supplementary Table S8List of 294 RBPs specific for muscle tissue
Genes (289): S100A8, KRT85, HACL2, ATP5F1B, NNMT, NPEPPS, PHGDH, CAMK2D, VWA1, PSMD12, RFTN1, DYSF, SACS, PALLD, TUBA1A, RPL9, DYNC1I2, ARHGAP1, KIF5B, GNB2, KRT6C, PSMD11, TUBA1B, COL5A1, ATP2B1, ACTN2, SHFL, PRUNE2, IARS1, SNRPE, RAP1A, KRT6A, MYO1D, PRSS1, RECQL, ASMTL, ACOT7, GSN, EIF2S3, TRIM72, EHD2, ADSL, COPG1, MYO1B, ESYT1, CCT8, NES, AMY1A, UBB, LAMB2, TUBB3, AHCYL1, KRT84, PPP2R1A, KRT5, ILK, ALDH9A1, CCT2, WDR1, AK1, EEF1G, LAMA2, CASP14, PSMD2, KRT2, MT1E, FLG2, EHD4, ACSL4, DSTN, LANCL1, COPB2, TERT, YES1, C4A, DIP2C, ACSL3, F13A1, MTHFD1, FBN1, ACTG1, ARPP21, MICAL1, MYO1C, HSPH1, FBLN2, AP2A1, CFL2, ACADVL, CSE1L, PSMC2, ACTB, IPO4, KRT9, ATXN10, ECPAS, NIBAN2, ARHGEF2, UGDH, COMT, RAC1, VAT1, COL4A1, SEPTIN9, ACSL1, RASA1, SH3GLB1, COL1A1, CKM, FBLN1, GSTP1, MYH2, COL12A1, LDHB, NID1, A2M, HELZ2, CLIC4, ACTR2, PSMD3, H4C1, HSD17B4, NEB, ALDH1A1, H2AC4, OXSR1, COL1A2, RPS17, AHCY, P2RY11, RAB13, NCKAP1, FERMT3, STT3A, NPNT, CAV1, MYH3, ALDH7A1, RAB1A, ACTR1A, GART, TUBA4A, VPS13C, CDK4, NSF, CAT, CCT7, MYBPC1, VDAC1, CCT5, TGFBI, RNH1, CORO7, KRT36, SURF4, NARS1, SERPINI2, FABP5, ACTC1, GNAS, DCLK1, RHOA, PKM, ESYT2, SHMT2, H3C1, KRT10, KDELR1, NACA, CAD, CAPN1, SEC23A, PGD, STT3B, CORO1C, UBR4, ARPC1A, PPP1CB, MYH7, CNP, ATP5MF, MT2A, EMILIN1, COL4A2, MXRA5, SYNPO2, COL3A1, KLHL41, KRT35, FN1, PSMC6, FGB, AGO3, CYFIP1, NID2, MYBPH, ALB, ALDH1B1, GYS1, ADAMTSL1, FERMT2, KRT86, PAFAH1B1, MYOM3, PAM16, SEPTIN11, KRT13, HTRA1, THBS1, TUBA1C, XPNPEP1, GFPT1, TTN, EHD3, CKB, CCDC80, RAB10, KRT1, MYOF, KRT31, PGAM1, SERPINC1, CDC42, PRMT5, DDX60L, PAICS, USP5, LAMC1, COPA, KRT33A, LOXL2, RAP1GDS1, GNB1, AP2B1, LYZ, KRT16, LAMA5, IMPDH2, PGM1, SNTB1, AARS1, STAT1, GNAI2, KRT17, GBE1, COPB1, KRT82, COL5A2, ABCE1, COL6A3, NEXN, APRT, KRT33B, PSMD1, ETFA, CORO1B, SLC25A6, DBN1, YWHAQ, POR, RYR1, ABLIM3, GLS, KRT14, TUBB2A, COL18A1, COL8A1, PFKL, TUBB6, VPS35, FGG, MYOM2, ATP2A1, AKR1B1, USP9X, CAPN2, PIP, DNM1L, KRT34, ARPC4, CYB5R1, RRM1, ACTR3, G6PD, LRRC17, GAPDH, PREP, PSMC5, MYH8
